Paper: PMC12081665 (part 4 of 7)
Source: Rummagene, which extracts columns of genes from supplementary tables. Genes are given as human symbols even where the study used another organism, and not in the table's order.

Column: 44321_2025_221_MOESM5_ESM.xlsx-Up_T_vs_GFP-Gene_name
Genes (813): ABCA5, ABCB1, ABCG2, ABHD4, ABHD6, ABRACL, ACADL, ACTBL2, ACTN2, ADAM2, ADAMTS8, ADGRG6, ADORA1, ADPRM, AFAP1L1, AFG1L, AGTR1, AGXT, AIFM2, AK5, AKR1A1, AKR1C2, AKR1D1, ALAS1, ALDH3B2, ALOX12, ALOXE3, AMDHD2, AMPD3, ANKRD1, ANKRD12, ANKS1B, ANXA3, AP1M2, AP5Z1, APBA1, APBB3, APOBR, APOC1, APOE, APOL2, AQP5, AQP6, ARFGEF3, ARHGEF28, ARMCX3, ARRDC2, ARSD, ASAH1, ASB11, ATG16L2, ATG9B, ATOH1, ATP1A2, ATP1A3, ATP6V0B, ATP6V0D1, ATP6V0D2, ATP6V0E1, ATP6V1B2, ATP6V1C1, ATP6V1D, ATP6V1E1, ATP6V1F, ATP6V1H, AVPI1, B3GNT2, BAAT, BCAN, BCAS4, BEST3, BEST4, BEX2, BEX4, BHLHE40, BHLHE41, BICDL1, BIK, BIRC7, BLK, BLOC1S3, BLVRB, BRI3, BSPRY, C11orf96, C16orf96, C4orf36, C5orf47, CACNA1E, CALCB, CALCR, CAMK2B, CAMKK1, CARD14, CARMIL3, CAST, CBFA2T3, CCDC160, CCDC24, CCDC78, CCNA1, CCR10, CCSER1, CD22, CD63, CD70, CD83, CD8A, CDH1, CDHR1, CDK15, CDK4, CDKL2, CDKN1A, CELF2, CENPP, CERS1, CETP, CFAP61, CFD, CH25H, CHAT, CHMP2B, CHRM4, CHST4, CIART, CIMAP3, CLCN5, CLCN7, CLDN1, CLDN14, CLEC17A, CLIC5, CLIP4, CLMP, CNKSR2, CNR1, CNTFR, CNTN3, CNTNAP1, COL17A1, COL19A1, COL20A1, COL5A3, COL6A5, COLEC11, COLEC12, COMMD3, COMMD9, COPRS, COXFA4L3, CPA4, CPEB1, CPLX1, CPPED1, CPQ, CPT1A, CPVL, CR2, CRACD, CRY1, CRYM, CSDC2, CSRNP1, CSTB, CT45A5, CT55, CTNS, CTSA, CTSD, CTSF, CTSL, CUTA, CYP1A1, CYSTM1, DAW1, DBF4, DBP, DCDC2, DCHS2, DCK, DDIT3, DDN, DDO, DDX53, DGKI, DHRS9, DIRAS2, DLL3, DMRTA1, DNAH6, DNAH7, DNAJB9, DNAJC5G, DNAJC8, DNASE2, DOK5, DRAXIN, DRC8, DTNBP1, DUSP1, DUSP15, DUSP3, DXO, DYM, DYNC1I1, ECM1, EFNA3, EGR2, EID3, EIF5A2, ELF1, ELMO1, ELN, ELOVL7, ELSPBP1, EMP3, ENDOD1, ENO2, ENOPH1, ENTHD1, ENTREP1, EOMES, EPAS1, EPCAM, EPHA6, EPM2A, EPOR, ERICH5, ERP29, ESR2, ETV4, ETV7, FABP3, FAHD1, FAM124A, FAM131C, FAM13C, FAM174B, FAM174C, FAM241B, FAM81A, FBXO25, FBXO31, FCGRT, FCMR, FCRLB, FGF12, FJX1, FKBP7, FLCN, FLNC, FLVCR2, FMN1, FMO5, FNIP2, FOS, FOSL2, FRK, FRMD1, FRRS1, FRY, FST, FSTL3, FTL, GABARAPL1, GAD1, GADD45A, GADD45B, GALNT18, GALNT5, GALR2, GATA2, GBA1, GBE1, GCNT2, GCNT3, GCNT4, GDAP1L1, GDF9, GEM, GET3, GET4, GFRA1, GGT1, GIPR, GLA, GLIPR2, GLMP, GM2A, GMDS, GNG10, GNG8, GNPDA1, GNS, GOLGA7B, GPIHBP1, GPNMB, GPR12, GPR146, GPR150, GPR157, GPR85, GPRASP3, GPRC5A, GPRC5C, GRIN1, GRN, GSX2, GTF2H1, GYG1, GYPC, HAGHL, HARBI1, HBEGF, HCST, HDHD3, HERC5, HERC6, HEXA, HEXB, HEY2, HIF3A, HLA-DRB1, HLF, HMOX1, HMX1, HNF4G, HOOK1, HPCA, HPGD, HRK, HS1BP3, HSD17B14, HSPB8, HTR3A, HTRA2, HUS1B, ICAM1, IFI35, IGF2R, IGFN1, IL10RA, IL17D, IL18R1, IL2RB, IL32, IL6R, ILDR2, IMMP2L, INHBE, INKA2, INPP1, INPP4B, INSIG1, IP6K3, IRX6, ISG15, ITGA6, ITGBL1, JUNB, KCND3, KCNG4, KCNJ3, KCNJ4, KCNJ5, KCNK15, KCNQ4, KCNS2, KDM4C, KIAA0319, KIF19, KIF26B, KIFC3, KISS1R, KLF10, KLF14, KLF4, KLF6, KLHL1, KLHL24, KREMEN2, KRT17, KRT75, KRTAP19-1, KRTAP21-2, L3MBTL4, LACC1, LAGE3, LAMB3, LAMC2, LAMP1, LAMTOR3, LAT, LBX2, LCE1A, LCP1, LDHD, LGALSL, LGI3, LHX8, LINGO1, LINS1, LIPG, LRFN4, LRRC26, LRRC32, LRRC36, LRRC4, LRRC8D, LRRC9, LSS, LUM, LUZP2, LUZP4, LYSET, M6PR, MAFF, MAFG, MAGEB6, MAL2, MAN1A1, MAP7, MAPKAPK3, MAT1A, MAX, MBLAC1, MCF2, MCIDAS, MCOLN1, MCOLN3, ME3, MEMO1, METTL21C, MFSD1, MFSD11, MFSD8, MGLL, MICA, MICB, MOSPD1, MRAS, MSANTD3, MSH4, MTFP1, MTFR2, MTMR8, MXI1, MYADML2, MYO16, MYOF, N4BP3, NAGK, NAGLU, NAGPA, NAMPT, NAPA, NAV3, NCR3LG1, NDRG1, NEBL, NEDD4L, NEU1, NEURL1, NEUROG2, NIM1K, NIPAL4, NKX1-2, NLRC5, NMRK2, NOAZFP, NOCT, NOD2, NPC2, NPHS1, NPL, NPPC, NPY1R, NR1D1, NR1D2, NR3C2, NR4A3, NRROS, NSMCE2, NT5DC4, NTRK2, NUDT14, NUPR1, NWD2, NXPH1, NXT2, OPTN, OSBP2, OSGIN1, OSTF1, OSTM1, PAFAH1B3, PARP10, PBK, PCDH1, PCGF1, PCLO, PCSK9, PDP2, PELO, PEPD, PER3, PERM1, PFKFB2, PGAP4, PGM5, PGRMC1, PHYHIPL, PIK3AP1, PIK3IP1, PIP4P1, PIP5K1B, PKIB, PKP2, PLA2G4A, PLA2G4C, PLA2G7, PLAAT3, PLAU, PLCG2, PLD1, PLD6, PLIN2, PLXDC1, PMEL, PNLIPRP3, PNMA6A, PNP, POPDC2, POPDC3, POU4F2, PPARGC1A, PPEF1, PPFIBP2, PPM1H, PPP1R15A, PPP1R27, PPP1R3B, PPP2R3C, PPY, PREX2, PRICKLE2, PRICKLE3, PRKG2, PROK2, PRR5L, PRR7, PRRT4, PRUNE2, PRXL2A, PRXL2C, PSG4, PSMB9, PTDSS1, PTGES, PTGS2, PTP4A3, PTPRB, PTPRR, PTX4, PVALB, PXDC1, QPCT, RAB29, RAB32, RAB3A, RAB3IL1, RAB7A, RAB9A, RAB9B, RAD9A, RASD2, RASGEF1B, RASGRP1, RASGRP3, RBM47, RDH8, RELL2, RENBP, RERG, RETREG2, RGCC, RGS16, RGS6, RGS7, RGS9BP, RHBDL2, RHEB, RHEBL1, RHOQ, RIMS1, RIMS2, RLN1, RNASEK, RNF125, RNF14, RNF149, RNF180, RNF223, RNLS, RORB, RPP25, RPS6KA4, RRAGC, RRAGD, RTN4R, RUNDC3B, S100A2, SACK1G, SAMD12, SAMD9, SAP30, SAT2, SCG3, SCGB1D2, SCN3B, SCPEP1, SCRT1, SEMA7A, SEPHS2, SEPTIN3, SEPTIN9, SERAC1, SERINC2, SETDB2, SEZ6, SFTPC, SFXN3, SH2D3C, SH2D5, SH3GL2, SH3RF2, SHC3, SIDT1, SIRAL1, SIRT2, SLAMF7, SLC12A8, SLC16A6, SLC16A7, SLC17A5, SLC17A7, SLC19A2, SLC19A3, SLC20A1, SLC22A1, SLC25A26, SLC25A30, SLC25A33, SLC26A11, SLC27A2, SLC27A6, SLC2A3, SLC33A1, SLC35B2, SLC35F3, SLC38A6, SLC38A7, SLC41A2, SLC49A4, SLC4A4, SLC61A1, SLC66A1, SLC6A15, SLC8A2, SLC9A2, SLC9A9, SLC9B1, SLC9B2, SLCO4C1, SLCO5A1, SLFN5, SLIT1, SMIM29, SMPD1, SMPDL3A, SNAP91, SNCAIP, SNCB, SNTB1, SNX16, SNX30, SNX8, SOAT1, SP100, SP110, SPACA3, SPATA12, SPG21, SPHK1, SPINK1, SPNS1, SPOCK1, SPRED2, SPRING1, SPTBN4, SRPX, ST7, ST8SIA1, ST8SIA4, STARD10, STAT4, STEAP1, STOM, STX11, STX3, SULT1C2, SULT2A1, SULT2B1, SUN3, SVEP1, SYT14, SYT9, SYTL2, TAC1, TACC1, TBX2, TCEAL4, TCEAL7, TCEAL9, TCERG1L, TCHH, TENM2, TEX15, TFE3, TFPI2, TGFB2, TGFBI, THAP8, TIPRL, TLL1, TMC6, TMCC3, TMEFF2, TMEM100, TMEM132E, TMEM144, TMEM150A, TMEM151A, TMEM178A, TMEM268, TMEM33, TMEM38B, TMEM45A, TMEM60, TMEM70, TMEM88, TNFAIP3, TNFRSF12A, TNFRSF14, TNFSF9, TOLLIP, TOR1AIP1, TOR3A, TOX2, TPP1, TRAF5, TRAPPC2L, TRHDE, TRIM54, TRIM63, TRIM7, TRIP6, TRPA1, TRPV2, TTC39A, TUBB2A, TULP1, TXLNB, UAP1L1, UBE2QL1, UGT2B7, UGT3A2, ULBP2, UNC13D, UPP1, UQCC5, USP2, USP51, VASN, VAT1, VEGFB, VGF, VPS11, VPS18, VPS26A, VSIG10L, VWA5A, WASHC2C, WBP2, WDR81, WDSUB1, WFIKKN2, WHR1, WIPI1, WNT7A, WSB2, YIPF7, ZNF114, ZNF165, ZNF208, ZNF257, ZNF382, ZNF486, ZNF528, ZNF57, ZNF695, ZP3

Column: 44321_2025_221_MOESM5_ESM.xlsx-Down_PT_vs_GFP-Ensembl_Gene_ID
Genes (1160): AASS, ABAT, ABCA2, ABCA3, ABCB6, ABCG4, ABHD12B, ABI2, ACACB, ACAD11, ACADSB, ACADVL, ACBD4, ACSM3, ACTR3B, ACVR2B, ACY1, ADAM19, ADAM22, ADAM32, ADAMTS17, ADAMTS3, ADAMTS5, ADAMTS6, ADAMTS7, ADAMTS9, ADAMTSL3, ADCY1, ADCY5, ADCYAP1R1, ADGRA2, ADGRG2, ADGRL1, ADSS1, AHDC1, AHNAK, AHRR, AIFM3, AK7, AKAP5, AKR7A3, ALDH1A2, ALDH1B1, ALDH6A1, ALDH8A1, ALKBH6, AMER1, AMH, AMOT, AMPH, AMT, ANK1, ANKAR, ANKMY1, ANKRD31, ANKZF1, ANO8, ANO9, ANXA1, AOC3, APCDD1, AQP1, AR, ARHGAP33, ARHGAP35, ARHGAP4, ARHGAP6, ARHGEF10, ARHGEF17, ARHGEF19, ARHGEF26, ARHGEF9, ARID1A, ARID4A, ARID5B, ARL17A, ARL6IP4, ARMC3, ARNT2, ARPIN, ASAP2, ASB16, ASF1B, ASPDH, ASPHD1, ASPM, ASXL3, ATAD2B, ATP1B2, ATP6V1B1, ATP8B1, ATP8B3, ATR, ATRX, ATXN7L2, AUTS2, AXIN2, B3GNT4, B4GALNT1, B4GALNT3, B4GALNT4, BACE1, BAIAP3, BASP1, BBS1, BCL11A, BCL11B, BCL2L11, BCOR, BDKRB2, BEND4, BGLAP, BICDL2, BMAL1, BMF, BMP2, BMP8A, BNIPL, BRD3, BRD8, BRSK1, BSN, BTBD18, BTG1, BTNL9, C11orf42, C12orf76, C1QTNF6, C1R, C1orf216, C21orf58, C22orf15, C2CD2L, C5AR1, C6orf163, C8orf34, CA12, CA3, CABYR, CACHD1, CACNA1G, CACNA1H, CACNB1, CACNG8, CALHM2, CAMK2G, CAMKV, CATSPERE, CAV1, CBS, CBX2, CCDC13, CCDC157, CCDC159, CCDC18, CCDC188, CCDC191, CCDC40, CCDC57, CCDC66, CCDC85A, CCER2, CCNB3, CCND1, CCND2, CCNF, CD101, CD14, CD37, CD44, CD7, CDAN1, CDC42EP2, CDCA7, CDH10, CDH24, CDHR2, CDHR5, CDK10, CDK11A, CDK5R1, CDK5RAP3, CDK6, CDKN1C, CDRT15, CDRT4, CEACAM1, CEACAM19, CELSR1, CELSR2, CENPF, CEP131, CEP43, CEP97, CERCAM, CERKL, CFAP119, CFAP184, CFAP276, CFAP44, CFP, CGB7, CHAD, CHD6, CHGB, CHKB, CHML, CHMP4A, CHRM5, CHRNA10, CHRNB2, CHST2, CHTF18, CILP2, CIMAP1C, CITED2, CKMT2, CLCN2, CLEC18B, CLIP3, CLK2, CLUL1, CNIH2, CNKSR1, CNNM4, COL12A1, COL27A1, COL2A1, COL3A1, COL4A1, COL4A5, COL4A6, COL5A1, COQ8A, CORO2B, CORO6, CPLX2, CRAMP1, CRHR1, CRIP2, CSAD, CSNK2B, CTDSP1, CTDSP2, CTF1, CTSW, CUBN, CXXC4, CXXC5, CYP24A1, CYP26A1, CYP27B1, CYP2W1, CYP3A7, CYS1, DAPK2, DBH, DBN1, DCDC2B, DCHS1, DCST1, DDIT4, DDX51, DENND11, DENND6B, DEPP1, DERL3, DGAT2, DHH, DHTKD1, DIRAS1, DISP3, DKK1, DKK2, DMPK, DNAAF3, DNAAF8, DNAH1, DNAH2, DNM1, DNMT3A, DNMT3B, DOCK1, DOCK4, DOLPP1, DPF3, DPP7, DPYSL2, DPYSL5, DRC2, DRD2, DRD4, DRP2, DSC3, DTX4, DYRK2, E2F7, EBF1, EBF3, EBF4, EDA2R, EDEM3, EDIL3, EFCAB12, EFCAB13, EFHD1, EFNB2, EGF, EGFLAM, ELFN1, ELOVL6, EMILIN3, EML3, EMX2, ENC1, ENGASE, ENPP2, ENTPD2, ENTREP2, EPHA3, EPHA4, EPHA7, EPHB3, EPHB4, ERCC2, ERMAP, ERVW-1, ESRRG, ETV1, EVI5L, EXOC3L1, EXT1, EYA1, FADS2, FAM131B, FAM167A, FAM227A, FAM229A, FAM43B, FANCD2OS, FANK1, FAT4, FBF1, FBN2, FCSK, FDXACB1, FERMT3, FGF17, FGF5, FGF9, FGFR2, FGFR3, FHOD1, FKBP10, FKBP11, FLNA, FLRT3, FMNL1, FMNL3, FN1, FNDC9, FOXC1, FOXD2, FOXF1, FOXF2, FOXK1, FOXN4, FOXP3, FOXQ1, FPGT-TNNI3K, FRAT1, FREM2, FSIP2, FSTL1, FUT2, FXYD6, FZD10, FZD2, GABRD, GABRR2, GALNT10, GALNT12, GALNT16, GALR3, GAS1, GATA6, GDPD1, GFOD1, GJA3, GJB2, GLI1, GLI2, GLS2, GLT8D1, GMNC, GNAT2, GNB3, GNG13, GNG3, GNMT, GP1BA, GPC1, GPC2, GPC3, GPD1, GPR173, GPR34, GPR50, GPR62, GPR63, GPRIN1, GPS2, GPSM3, GPT, GRID2IP, GRIN2C, GRIN3B, GTF2IRD2B, GVQW3, H1-0, H2BW2, H3C12, H6PD, HACD4, HAL, HAPLN2, HAS2, HAUS7, HDAC6, HEXIM1, HEXIM2, HFE, HGFAC, HGSNAT, HHIP, HIP1, HIVEP1, HIVEP2, HLTF, HLX, HMG20B, HOXA10, HOXA13, HOXA2, HOXA3, HOXA4, HOXA5, HOXA6, HOXA9, HOXB3, HOXB5, HOXB6, HOXB8, HOXC4, HOXD10, HOXD11, HOXD9, HPX, HRH3, HSD11B1L, HSPA1A, HSPB6, HSPG2, HYAL3, HYKK, IER5, IFFO2, IFI44L, IFT140, IFT70B, IFT80, IGDCC4, IGF2, IGFBP5, IGSF21, IL11, INA, INAFM1, INPP5D, INPPL1, IPO4, IQCC, IRF7, ISL1, ITGA8, ITGB7, ITGB8, ITIH4, ITIH5, ITM2A, IVD, IZUMO1, IZUMO4, JADE1, JAG1, JARID2, JMJD7-PLA2G4B, JUN, KAT6B, KBTBD6, KCNA1, KCNA7, KCNAB2, KCNAB3, KCNB2, KCNC1, KCNC3, KCNG1, KCNJ10, KCNJ14, KCNT1, KCNT2, KCNV2, KCTD12, KCTD21, KIAA1958, KIF14, KIF15, KIF20A, KIF5A, KIF5C, KIT, KLC4, KLF7, KLHL29, KLHL3, KMT2D, KMT5C, KRI1, KRT32, KSR2, L1CAM, L3MBTL1, LAG3, LAMA1, LAMA4, LAMA5, LAMB2, LARGE2, LCAT, LEF1, LENG8, LGALS2, LGALS3BP, LGALS8, LGR4, LGR5, LIAT1, LIF, LIMD2, LIME1, LIN7A, LINGO2, LIPE, LMOD1, LNP1, LOX, LOXL2, LPAR2, LPAR5, LPCAT4, LRATD2, LRCH4, LRFN1, LRGUK, LRP1, LRP2, LRRC17, LRRC37A2, LRRC45, LRRC66, LRRC8C, LRRIQ1, LSAMP, LTB4R, LTBP2, LTBP4, LY6G5B, LYG1, LYPD6, MAB21L1, MACROH2A2, MAMDC4, MAML2, MAML3, MAMLD1, MAN2C1, MANEA, MAP1A, MAP2, MAP3K5, MAPK15, MAPT, MASP2, MBD5, MBNL2, MC1R, MEGF11, MEIS1, MEOX1, METAP1D, MEX3A, MFAP2, MFAP3L, MGAT3, MICALL2, MKI67, MKX, MLXIPL, MMP15, MMP23B, MN1, MNX1, MOXD1, MPHOSPH9, MPIG6B, MPL, MRC2, MSANTD1, MTA1, MTCL2, MTMR11, MUC19, MUC5B, MUC6, MXD3, MXD4, MYC, MYCBP, MYH11, MYH15, MYH3, MYLK4, MYO15B, MYO1F, MYO1G, MYOM2, MYRF, NAA80, NAPSA, NBEAL2, NCAPD2, NCDN, NCKAP5, NDNF, NDRG4, NDUFA13, NECAB2, NEIL1, NEURL1B, NEXN, NFIA, NFIL3, NGFR, NHS, NHSL1, NIBAN1, NIBAN2, NICN1, NID2, NKAIN2, NKG7, NKTR, NKX2-1, NKX3-2, NKX6-1, NLGN1, NLGN2, NMNAT2, NNAT, NOG, NOTCH1, NOTCH3, NOVA2, NPTX1, NPTXR, NPW, NR1I3, NR2F1, NR2F2, NR5A2, NRBP2, NRG4, NRIP2, NRM, NRP1, NSG1, NTN5, NTRK1, NTRK3, NUAK1, NUDT16, NUP210L, NUTM2A, NUTM2B, NUTM2D, OBSL1, OCA2, ODF2, OGT, OMP, ONECUT2, OSBPL5, OSR2, OXTR, P2RX1, P2RX2, P2RY1, P2RY11, P3H4, PABIR3, PABPC1L, PABPC4L, PACSIN1, PACSIN3, PADI2, PAIP2B, PALM3, PAM16, PAN2, PANK1, PANX2, PAPPA, PAQR4, PAX2, PAX5, PAX6, PBX1, PC, PCDH10, PCDH12, PCDH17, PCDH18, PCDH19, PCDH9, PCDHGB7, PCDHGC4, PCP2, PCSK2, PCSK6, PCYOX1, PCYOX1L, PDCD4, PDE6C, PDE8A, PDGFB, PDIA2, PDZD4, PGBD2, PGGHG, PHF19, PHLPP1, PI15, PIAS3, PIDD1, PIF1, PIGZ, PIK3R3, PITPNM1, PKD1, PKD2, PKDCC, PKDREJ, PKNOX2, PLA2G4B, PLAG1, PLCH1, PLEC, PLEKHG6, PLPP2, PLXDC2, PLXNB1, PLXNB2, PMEPA1, PMFBP1, PNMA2, PNPLA3, PNRC1, PODNL1, PODXL, POU2F2, POU3F2, POU3F3, POU5F1, PPIL6, PPM1J, PPP4R4, PPT2, PRICKLE1, PRKD1, PROB1, PROCA1, PROM2, PROSER3, PRR12, PRR15L, PRR35, PRR5-ARHGAP8, PRRT1, PRTG, PSIP1, PSMD5, PSMD9, PSTPIP1, PTCH1, PTCH2, PTGER2, PTGES3L, PTGFR, PTMS, PTPN13, PTPN18, PTPRZ1, PTRH1, PTX3, PWWP3A, PXDN, PYGM, PYROXD2, PZP, QRICH2, QTGAL, RAB26, RABL2A, RAPGEF2, RARB, RASL11B, RBM4, RCOR2, RDH10, REC8, RECK, RECQL4, REELD1, REEP6, RFPL2, RFX7, RGMA, RGPD8, RHBDL1, RHOB, RHOF, RHPN1, RIMBP3C, RND1, RNF150, RNF207, RNF39, RNF44, ROGDI, RP1L1, RPRML, RTL6, RUMY1, RUNDC3A, RUNX1T1, RUNX2, RYR3, SALL1, SALL2, SAMD11, SAMD5, SAPCD2, SARM1, SARNP, SARS2, SATB1, SATB2, SCARA5, SCD5, SCN2B, SCN4B, SCN9A, SCT, SDC1, SDC3, SDK2, SEMA3G, SEMA4C, SEMA4G, SEMA6D, SESN3, SFMBT2, SFXN2, SFXN5, SH2B3, SH2D7, SH3RF3, SHISA2, SHISA8, SHOC1, SHOX2, SHROOM1, SIAE, SIDT2, SIN3A, SIPA1L2, SIX1, SIX4, SIX5, SKIDA1, SKIL, SLC10A1, SLC10A5, SLC12A4, SLC16A11, SLC16A12, SLC1A4, SLC22A14, SLC22A17, SLC22A31, SLC24A4, SLC25A43, SLC25A45, SLC26A6, SLC27A1, SLC2A10, SLC2A4, SLC35A1, SLC43A2, SLC44A2, SLC44A5, SLC47A2, SLC4A5, SLC5A12, SLC5A4, SLC6A9, SLC7A9, SLC8A1, SLC9A5, SLFNL1, SLIT2, SLIT3, SMAD6, SMARCA1, SMC1B, SMPD3, SMTN, SNAI2, SNED1, SOCS3, SORBS1, SOWAHD, SOX12, SOX15, SOX21, SOX4, SOX7, SOX8, SOX9, SP8, SPATA18, SPATA46, SPDYA, SPDYE2, SPDYE2B, SPEG, SPEN, SPIN3, SPINK5, SPIRE2, SPMIP8, SRGAP3, SRPK3, SRPX2, SSBP2, SSBP3, SSC5D, SSH3, ST3GAL3, ST8SIA5, STAC2, STAC3, STON1, STOX1, STRA6, STRADA, STX1B, STYK1, SULF1, SULF2, SULT1A3, SUN2, SYN1, SYNGR3, SYNM, SYP, TAC4, TAF1, TAS1R3, TAS2R4, TBL1X, TBX20, TBX3, TBX6, TCAF2, TCF4, TCF7L2, TCIM, TDRP, TENM1, TENM3, TENT5C, TFAP2A, TFAP2E, TFPI, TG, TGM1, THAP9, THBD, THBS3, THBS4, THSD7A, TICRR, TIMP3, TIPE2, TKFC, TKTL1, TLCD3B, TLE1, TLE2, TLE4, TLN2, TLX3, TM7SF2, TMCO6, TMEM129, TMEM145, TMEM151B, TMEM164, TMEM169, TMEM204, TMEM229B, TMEM231, TMEM37, TMEM44, TMEM52, TMEM63C, TMEM86B, TMEM91, TMPRSS6, TMTC2, TNC, TNFRSF13C, TNFRSF25, TNIK, TNRC18, TNXB, TOP2B, TOR4A, TOX3, TP53I3, TPBGL, TPH1, TPSG1, TRABD2B, TRAM2, TREH, TREX1, TREX2, TRIM17, TRIM45, TRIM52, TRIM73, TRIOBP, TRPC3, TSHZ1, TSHZ2, TSKS, TSPYL2, TSPYL4, TSSK4, TTC13, TTC16, TTC34, TTC4, TUBA3D, TUBA4A, TWNK, TXNDC2, TYMP, TYSND1, UBA7, UBN2, UBXN7, ULK1, UNC119B, UNC5A, UNC5B, UNC5CL, USF3, USH1C, USP42, USP44, VAMP1, VASH1, VAV2, VCAN, VIPR1, VMAC, VPS9D1, VWA1, VWA7, VWDE, WAS, WDR27, WDR31, WDR90, WNT2B, WNT5A, WWC3, XYLT1, YJEFN3, ZBED6, ZBTB12, ZBTB16, ZBTB46, ZBTB8B, ZC3H12B, ZCCHC18, ZCCHC24, ZFHX4, ZFP90, ZIC2, ZIC3, ZMYM2, ZMYND10, ZNF132, ZNF146, ZNF154, ZNF276, ZNF337, ZNF341, ZNF362, ZNF37A, ZNF385C, ZNF410, ZNF423, ZNF425, ZNF446, ZNF462, ZNF467, ZNF469, ZNF474, ZNF483, ZNF510, ZNF550, ZNF575, ZNF605, ZNF608, ZNF618, ZNF671, ZNF703, ZNF704, ZNF713, ZNF75D, ZNF780B, ZNF785, ZNF837, ZSWIM9

Column: 44321_2025_221_MOESM5_ESM.xlsx-Down_PT_vs_GFP-Gene_name
Genes (1173): AASS, ABAT, ABCA2, ABCA3, ABCB6, ABCG4, ABHD12B, ABI2, ACACB, ACAD11, ACADSB, ACADVL, ACBD4, ACSM3, ACTL10, ACTR3B, ACVR2B, ACY1, ADAM19, ADAM22, ADAM32, ADAMTS17, ADAMTS3, ADAMTS5, ADAMTS6, ADAMTS7, ADAMTS9, ADAMTSL3, ADCY1, ADCY5, ADCYAP1R1, ADGRA2, ADGRG2, ADGRL1, ADSS1, AHDC1, AHNAK, AHRR, AIFM3, AK7, AKAP5, AKR7A3, ALDH1A2, ALDH1B1, ALDH6A1, ALDH8A1, ALKBH6, AMER1, AMH, AMOT, AMPH, AMT, ANK1, ANKAR, ANKMY1, ANKRD31, ANKZF1, ANO8, ANO9, ANXA1, AOC3, APCDD1, AQP1, AR, ARHGAP11B, ARHGAP33, ARHGAP35, ARHGAP4, ARHGAP6, ARHGEF10, ARHGEF17, ARHGEF19, ARHGEF26, ARHGEF9, ARID1A, ARID4A, ARID5B, ARL17A, ARL6IP4, ARMC3, ARNT2, ASAP2, ASB16, ASF1B, ASPDH, ASPHD1, ASPM, ASXL3, ATAD2B, ATP1B2, ATP6V1B1, ATP8B1, ATP8B3, ATR, ATRX, ATXN7L2, AUTS2, AXIN2, B3GNT4, B4GALNT1, B4GALNT3, B4GALNT4, BACE1, BAIAP3, BASP1, BBS1, BCL11A, BCL11B, BCL2L11, BCOR, BDKRB2, BEND4, BGLAP, BICDL2, BMAL1, BMF, BMP2, BMP8A, BNIPL, BRD3, BRD8, BRSK1, BSN, BTBD18, BTG1, BTNL9, C11orf42, C12orf76, C1QTNF6, C1R, C1orf216, C21orf58, C22orf15, C2CD2L, C2orf81, C5AR1, C6orf163, C8orf34, CA12, CA3, CABYR, CACHD1, CACNA1G, CACNA1H, CACNB1, CACNG8, CALHM2, CAMK2G, CAMKV, CATSPERE, CAV1, CBS, CBX2, CCDC13, CCDC157, CCDC159, CCDC18, CCDC191, CCDC39, CCDC40, CCDC57, CCDC66, CCDC85A, CCER2, CCNB3, CCND1, CCND2, CCNF, CD101, CD14, CD37, CD44, CD7, CDAN1, CDC42EP2, CDCA7, CDH10, CDH24, CDHR2, CDHR5, CDK10, CDK11A, CDK5R1, CDK5RAP3, CDK6, CDKN1C, CDRT15, CDRT4, CEACAM1, CEACAM19, CELSR1, CELSR2, CENPF, CEP43, CEP97, CERCAM, CERKL, CFAP119, CFAP184, CFAP276, CFAP44, CFP, CGB7, CHAD, CHD6, CHGB, CHKB, CHML, CHMP4A, CHRM5, CHRNA10, CHRNB2, CHST2, CHTF18, CILP2, CIMAP1C, CITED2, CKMT2, CLCN2, CLEC18B, CLIP3, CLK2, CLUL1, CNIH2, CNKSR1, CNNM4, COL12A1, COL27A1, COL2A1, COL3A1, COL4A1, COL4A5, COL4A6, COL5A1, COQ8A, CORO2B, CORO6, CPLX2, CRAMP1, CRHR1, CRIP2, CSAD, CSNK2B, CTDSP1, CTDSP2, CTF1, CTSW, CUBN, CXXC4, CXXC5, CYP24A1, CYP26A1, CYP27B1, CYP2W1, CYP3A7, CYS1, DACH1, DAPK2, DBH, DBN1, DCDC2B, DCHS1, DCST1, DDIT4, DDX51, DENND11, DENND6B, DEPP1, DERL3, DGAT2, DHH, DHRS11, DHTKD1, DIRAS1, DISP3, DKK1, DKK2, DMPK, DNAAF3, DNAAF8, DNAH1, DNAH2, DNM1, DNMT3A, DNMT3B, DOCK1, DOCK4, DOLPP1, DPF3, DPP7, DPYSL2, DPYSL5, DRC2, DRD2, DRD4, DRP2, DSC3, DTX4, DYRK2, E2F7, EBF1, EBF3, EBF4, EDA2R, EDEM3, EDIL3, EFCAB12, EFCAB13, EFHD1, EFNB2, EGF, EGFLAM, ELFN1, ELOVL6, EMILIN3, EML3, EMX2, ENC1, ENGASE, ENPP2, ENTPD2, ENTREP2, EPHA3, EPHA4, EPHA7, EPHB3, EPHB4, EPPK1, ERCC2, ERMAP, ERVW-1, ESRRG, ETV1, EVI5L, EXOC3L1, EXT1, EYA1, FADS2, FAM131B, FAM167A, FAM227A, FAM229A, FAM43B, FANCD2OS, FANK1, FAT4, FBF1, FBN2, FCGBP, FCSK, FDXACB1, FERMT3, FGF17, FGF5, FGF9, FGFR2, FGFR3, FHOD1, FKBP10, FKBP11, FLNA, FLRT3, FMNL1, FMNL3, FN1, FNDC9, FOXC1, FOXD2, FOXF1, FOXF2, FOXK1, FOXN4, FOXP3, FOXQ1, FPGT-TNNI3K, FRAT1, FREM2, FSIP2, FSTL1, FUT2, FXYD6, FZD10, FZD2, GABRD, GABRQ, GABRR2, GALNT10, GALNT12, GALNT16, GALR3, GAS1, GATA6, GDPD1, GFOD1, GJA3, GJB2, GLI1, GLI2, GLS2, GLT8D1, GMNC, GNAT2, GNB3, GNG13, GNG3, GNMT, GP1BA, GPC1, GPC2, GPC3, GPD1, GPR173, GPR34, GPR50, GPR62, GPR63, GPR75-ASB3, GPRIN1, GPS2, GPSM3, GPT, GRID2IP, GRIN2C, GRIN3B, GTF2IRD2B, H1-0, H2BW2, H3C12, H6PD, HACD4, HAL, HAPLN2, HAS2, HAUS7, HDAC6, HEXIM1, HEXIM2, HFE, HGFAC, HGSNAT, HHIP, HIP1, HIVEP1, HIVEP2, HLTF, HLX, HMG20B, HOXA10, HOXA13, HOXA2, HOXA3, HOXA4, HOXA5, HOXA6, HOXA9, HOXB3, HOXB5, HOXB6, HOXB8, HOXC4, HOXD10, HOXD11, HOXD9, HPX, HRH3, HSD11B1L, HSPA1A, HSPB6, HSPG2, HYAL3, HYKK, IDS, IER5, IFFO2, IFI44L, IFT140, IFT80, IGDCC4, IGF2, IGFBP5, IGSF21, IL11, INA, INAFM1, INPP5D, INPPL1, IPO4, IQCC, IRF7, ISL1, ITGA8, ITGB7, ITGB8, ITIH4, ITIH5, ITM2A, IVD, IZUMO1, IZUMO4, JADE1, JAG1, JARID2, JMJD7-PLA2G4B, JUN, KAT6B, KBTBD6, KCNA1, KCNA7, KCNAB2, KCNAB3, KCNB2, KCNC1, KCNC3, KCNG1, KCNJ10, KCNJ14, KCNT1, KCNT2, KCNV2, KCTD12, KCTD21, KIAA1958, KIF14, KIF15, KIF20A, KIF5A, KIF5C, KIT, KLC4, KLF7, KLHL29, KLHL3, KMT2D, KMT5C, KRI1, KRT32, KSR2, L1CAM, L3MBTL1, LAG3, LAMA1, LAMA4, LAMA5, LAMB2, LARGE2, LCAT, LEF1, LENG8, LENG9, LGALS2, LGALS3BP, LGALS8, LGR4, LGR5, LHX1, LIAT1, LIF, LIMD2, LIME1, LIN7A, LINGO2, LIPE, LMOD1, LNP1, LOX, LOXL2, LPAR2, LPAR5, LPCAT4, LRATD2, LRCH4, LRFN1, LRGUK, LRP1, LRP2, LRRC17, LRRC3, LRRC37A2, LRRC45, LRRC66, LRRC8C, LRRIQ1, LSAMP, LTB4R, LTB4R2, LTBP2, LTBP4, LY6G5B, LYG1, LYPD6, MAB21L1, MACROH2A2, MAMDC4, MAML2, MAML3, MAMLD1, MAN2C1, MANEA, MAP1A, MAP2, MAP3K5, MAPK15, MAPT, MARCKS, MASP2, MBD5, MBNL2, MC1R, MEGF11, MEIS1, MEOX1, METAP1D, MEX3A, MFAP2, MFAP3L, MGAT3, MICALL2, MKI67, MKX, MLLT6, MLXIPL, MMP15, MMP23B, MN1, MNX1, MOXD1, MPHOSPH9, MPIG6B, MPL, MRC2, MSANTD1, MTA1, MTCL2, MTMR11, MUC19, MUC5B, MUC6, MXD3, MXD4, MYC, MYCBP, MYH11, MYH15, MYH3, MYLK4, MYO15B, MYO1F, MYO1G, MYOM2, MYRF, NAPSA, NBEAL2, NBPF20, NCAPD2, NCDN, NCKAP5, NDNF, NDRG4, NDUFA13, NECAB2, NEIL1, NEURL1B, NEXN, NFIA, NFIL3, NGFR, NHS, NHSL1, NIBAN1, NIBAN2, NICN1, NID2, NKAIN2, NKG7, NKTR, NKX2-1, NKX3-2, NKX6-1, NLGN1, NLGN2, NMNAT2, NNAT, NOG, NOTCH1, NOTCH3, NOVA2, NPTX1, NPTXR, NPW, NR1I3, NR2F1, NR2F2, NR5A2, NRBP2, NRG4, NRIP2, NRM, NRP1, NSG1, NTN5, NTRK1, NTRK3, NUAK1, NUDT16, NUP210L, NUTM2A, NUTM2B, NUTM2D, OBSL1, OCA2, ODF2, OGT, OMP, ONECUT2, OSBPL5, OSR2, OXTR, P2RX1, P2RX2, P2RY1, P2RY11, P3H4, PABIR3, PABPC1L, PABPC4L, PACSIN1, PACSIN3, PADI2, PAIP2B, PALM3, PAM16, PAN2, PANK1, PANX2, PAPPA, PAQR4, PAX2, PAX5, PAX6, PBX1, PC, PCDH10, PCDH12, PCDH17, PCDH18, PCDH19, PCDH9, PCDHGB7, PCDHGC4, PCP2, PCSK2, PCSK6, PCYOX1, PCYOX1L, PDCD4, PDE6C, PDE8A, PDGFB, PDIA2, PDZD4, PGBD2, PGGHG, PHF19, PHLPP1, PI15, PIAS3, PIDD1, PIF1, PIGZ, PIK3R3, PIP4K2B, PITPNM1, PKD1, PKD2, PKDCC, PKDREJ, PKNOX2, PLA2G4B, PLAG1, PLCH1, PLEC, PLEKHG6, PLPP2, PLXDC2, PLXNB1, PLXNB2, PMEPA1, PMFBP1, PNMA2, PNPLA3, PNRC1, PODNL1, PODXL, POU2F2, POU3F2, POU3F3, POU5F1, PPIL6, PPM1J, PPP4R4, PPT2, PRICKLE1, PRKD1, PROB1, PROCA1, PROM2, PROSER3, PRR12, PRR15L, PRR35, PRR5-ARHGAP8, PRRT1, PRTG, PSIP1, PSMD5, PSMD9, PSTPIP1, PTCH1, PTCH2, PTGER2, PTGES3L, PTGFR, PTMS, PTPN13, PTPN18, PTPRZ1, PTRH1, PTX3, PXDN, PYGM, PYROXD2, PZP, QRICH2, QTGAL, RAB26, RABL2A, RAPGEF2, RARB, RASL11B, RBL1, RBM4, RCOR2, RDH10, REC8, RECK, RECQL4, REEP6, RFPL2, RFX7, RGMA, RGPD8, RHBDL1, RHOB, RHOF, RHPN1, RIMBP3C, RND1, RNF150, RNF207, RNF39, RNF44, ROGDI, RP1L1, RPRML, RTL6, RUMY1, RUNDC3A, RUNX1T1, RUNX2, RYR3, SALL1, SALL2, SAMD11, SAMD5, SAPCD2, SARM1, SARNP, SARS2, SATB1, SATB2, SCARA5, SCD5, SCN2B, SCN4B, SCN9A, SCT, SDC1, SDC3, SDK2, SEMA3G, SEMA4C, SEMA4G, SEMA6D, SESN3, SFMBT2, SFXN2, SFXN5, SH2B3, SH2D7, SH3RF3, SHISA2, SHISA8, SHOC1, SHOX2, SHROOM1, SIAE, SIDT2, SIN3A, SIPA1L2, SIX1, SIX4, SIX5, SKIDA1, SKIL, SLC10A1, SLC10A5, SLC12A4, SLC16A11, SLC16A12, SLC1A4, SLC22A14, SLC22A17, SLC22A31, SLC24A4, SLC25A43, SLC25A45, SLC26A6, SLC27A1, SLC2A10, SLC2A4, SLC35A1, SLC43A2, SLC44A2, SLC44A5, SLC47A2, SLC4A5, SLC5A12, SLC5A4, SLC6A9, SLC7A9, SLC8A1, SLC9A5, SLFNL1, SLIT2, SLIT3, SMAD6, SMARCA1, SMC1B, SMPD3, SMTN, SNAI2, SNED1, SOCS3, SORBS1, SOWAHD, SOX12, SOX15, SOX21, SOX4, SOX7, SOX8, SOX9, SP8, SPATA18, SPATA46, SPDYA, SPDYE2, SPDYE2B, SPEG, SPEN, SPIN3, SPINK5, SPIRE2, SPMIP8, SRGAP2, SRGAP3, SRPK3, SRPX2, SSBP2, SSBP3, SSC5D, SSH3, ST3GAL3, ST8SIA5, STAC2, STAC3, STON1, STOX1, STRA6, STRADA, STX1B, STYK1, SULF1, SULF2, SULT1A3, SUN2, SYN1, SYNGR3, SYNM, SYP, TAC4, TAF1, TAS1R3, TAS2R14, TAS2R4, TBL1X, TBX20, TBX3, TBX6, TCAF2, TCF4, TCF7L2, TCIM, TDRP, TENM1, TENM3, TENT5C, TFAP2A, TFAP2E, TFPI, TG, TGM1, THAP9, THBD, THBS3, THBS4, THSD7A, TICRR, TIMP3, TIPE2, TKFC, TKTL1, TLCD3B, TLE1, TLE2, TLE4, TLN2, TLX3, TM7SF2, TMCO6, TMEM129, TMEM145, TMEM151B, TMEM164, TMEM169, TMEM204, TMEM229B, TMEM231, TMEM37, TMEM44, TMEM52, TMEM63C, TMEM86B, TMEM91, TMPRSS6, TMTC2, TNC, TNFRSF13C, TNFRSF25, TNIK, TNRC18, TNXB, TOP2B, TOR4A, TOX3, TP53I3, TPBGL, TPH1, TPSG1, TRABD2B, TRAM2, TREH, TREX1, TREX2, TRIM17, TRIM45, TRIM52, TRIM73, TRIOBP, TRPC3, TSHZ1, TSHZ2, TSKS, TSPYL2, TSPYL4, TSSK4, TTC13, TTC16, TTC34, TTC4, TUBA3D, TUBA4A, TXNDC2, TYMP, TYSND1, UBA7, UBN2, UBXN7, ULK1, UNC119B, UNC5A, UNC5B, UNC5CL, USF3, USH1C, USP42, USP44, VAMP1, VASH1, VAV2, VCAN, VIPR1, VMAC, VPS9D1, VWA1, VWA7, VWDE, WAS, WDR27, WDR31, WDR90, WNT2B, WNT5A, WWC3, XYLT1, YJEFN3, ZBED6, ZBTB12, ZBTB16, ZBTB46, ZBTB8B, ZC3H12B, ZCCHC18, ZCCHC24, ZFHX4, ZFP90, ZIC2, ZIC3, ZMYM2, ZMYND10, ZNF132, ZNF146, ZNF154, ZNF276, ZNF337, ZNF341, ZNF362, ZNF37A, ZNF385C, ZNF410, ZNF423, ZNF425, ZNF446, ZNF462, ZNF467, ZNF469, ZNF474, ZNF483, ZNF510, ZNF550, ZNF575, ZNF605, ZNF608, ZNF618, ZNF671, ZNF703, ZNF704, ZNF713, ZNF75D, ZNF780B, ZNF785, ZNF837, ZSWIM9
